Paper: PMC8769905
Source: Rummagene, which extracts columns of genes from supplementary tables. Genes are given as human symbols even where the study used another organism, and not in the table's order.

Column: mmc1.txt--Gene_symbol
Caption: Multimedia component 1
Genes (434): BMPR2 DICER1 CLASP2 ATP11C NOTCH1 BDNF BSG CLIC4 NPC1 P4HA1 NRAS IRS2 CRKL MAP3K12 SMAD2 ANLN SLC2A3 CAMTA1 TIMP3 TBC1D2 CCNG1 PPP2CB TP53INP1 DAP FAM117B TNFSF12 NFYC EIF4E MAP3K5 CDC42 SUZ12 CDCA4 HIF1A ZBTB4 BMP2 RUNX1 HDAC1 SATB2 JAK1 PDCD4 PURA SP1 FYN ICAM1 STAT3 ITGB8 SREBF1 TWIST1 RAB1B TPD52L2 ARCN1 KDR CTNNBIP1 NEO1 PIAS3 BCL10 CD44 DLL3 INSR MYBL2 IGF2BP2 PIK3CG CLU LIMK1 GPC3 COXFA4 APC UBE2C NABP1 NDRG3 CYP2C8 BACH1 CCNG2 AKAP12 ATG7 PDCD10 NFIA EGR2 DMPK MAD1L1 HECTD1 FUT8 PLK1 APP RDX SERPINB9 SLC7A1 GSK3B FOXP3 PPARA PDE8A CBX1 TSG101 CSF1 ANXA1 SMAD3 SRR CDK2 E2F1 GYS1 PKD2 HMGA2 GPC1 SACK1D MCL1 MYB EFNA3 SLC40A1 E2F5 RAF1 CROT FAS INPP5A PTBP3 BCL2L2 NRG1 THSD7A MYC CDK4 ARNT ABCB9 HMOX1 ACVR1 RND3 DAPK1 COL1A1 TNFSF11 CDK6 RNF125 YES1 MCM3 ARID4B ZFPM1 MMP9 CRIM1 HIPK3 RGS5 SMAD7 BTG3 PTPN2 ABCA1 ETV1 NCOA3 TRIM8 RUNX2 FUT2 EGLN3 RB1 CPEB3 TGFBR2 CHEK1 CUX1 PRKCE NFKBIB NRIP1 LATS2 FOXJ3 SETD2 NR4A3 MEF2D MLH1 STC2 GPR137B GJA1 NIPBL RECK PTPN1 KCNH1 VHL IL6 NPTX1 PKM CCND3 EPAS1 PDLIM7 PTAR1 HSP90B1 TSC22D3 WNT7A SEH1L XPO6 SH3BGRL PPM1D NEFL SQSTM1 ATG16L1 AMOT CCN2 HMGA1 FUNDC2 ALDOA CPEB2 BIRC5 HOXB7 ACVR1B MYORG GNG13 FGFR1 TNPO1 KIT GPX2 ZEB1 YAP1 LRP6 DDAH1 EGR3 LDLR RAB11FIP1 FLOT1 ADAM9 IKBKB EHD2 E2F3 JUNB NFKBIA HLA-G COL4A2 SDC4 SIRT1 DKK3 ZNFX1 RBL1 TXNIP BUB1B CREB1 KRT5 STK4 PTPN3 MET TRPV6 GIT2 MID1IP1 CXCL8 SNAI2 ROCK1 CDK19 NCAM1 SERTAD2 NTN4 VEGFA KLF4 TIMP1 TNKS2 NR3C1 SPRED2 GALNT10 UBQLN1 CDK5R1 DUSP2 EFNB2 ISCU FOXO1 CELF2 BCL2 ROS1 RUNX3 SRF CDC25B HNRNPA1 EGFR SDHD GRN G6PC3 ALCAM SMCHD1 CUL3 FGFRL1 UVRAG BMPR1B EP300 BCL2L11 ELK3 SOCS6 PLAG1 PDK4 ABCB11 THBS1 NUMBL IGFBP3 CCNT1 BNIP3 VIM NPAT EPHB4 PPARG DENND6A MMP2 RAB6B BMP4 ATP8B1 TRAK1 SMAD4 FOXQ1 ATP1A2 MNT SOX4 SPARC GAB1 CDC25A VMP1 CSRNP3 DR1 ADAM17 AIP FOXP1 GPD1L KIF2A CLOCK DIMT1 HSPA4L RHOA TFRC TXNRD2 BNIP2 ALK RB1CC1 BAMBI BACE1 TET3 EGR1 BTRC TCEAL1 AKT2 CAV1 MAPK9 TP73 HBP1 PTHLH HSF2 NOTCH2 MAPK14 AKT1 MYLIP MDGA1 CDKN1B CDK8 IRF2 TCF3 PRKRA IDH2 COL3A1 ABL2 CSNK2A1 SIAH1 ITGA5 CCND1 SALL4 PRKAB1 ESR1 NT5C3A SMARCB1 CCNE1 TRIM29 DNAJC27 SIRPA HDGF MITF ALDH5A1 WEE1 MAP2K1 FBXO31 MDM2 FBXW7 FOXO3 SRSF2 TNFAIP3 AKT3 P4HB ID2 PTEN PKD1 SLC7A11 CHD9 EZR PIK3CA AXIN2 ANXA11 OCLN KAT2B CCND2 MMP14 RAD52 FASTK ANK2 STMN1 EREG IGF1R ADAR DAPK3 PRKG1 NEDD9 TP53 EEF1A1 KLF6 ARHGAP12 CDK10 CDKN1A MAPK13 TIMP2 ADAM10 KSR1 MIB1 ITGB1 SMURF1 FOSL1 HIF3A CASP7 FGF2 PHLPP2 PIM1 LRP4 ARL2 AIFM3 RBL2 NOD2 NOLC1 SOD2 BMI1 CCNE2 CCNF KRAS PDCD6 ATM NPAS3 SNCG BRCA1 FOXN3 DSTYK SC5D INPP5D MAPK11 GMNN BCKDK E2F2
